Paper: PMC9357325 (part 1 of 3)
Source: Rummagene, which extracts columns of genes from supplementary tables. Genes are given as human symbols even where the study used another organism, and not in the table's order.

Column: 12864_2022_8801_MOESM10_ESM.xlsx-disease_resistance-Ortholog_Name_ENTREZ; 12864_2022_8801_MOESM10_ESM.xlsx-disease_resistance-Ortholog_Name_ENSG
Caption: gene sets associated with the terms “anxiety or stress” in NCBI database (Additional file **10**)  Additional file 10: Table S10. Intersection of human orthologues genes detected in ROHRs with NCBI gene lists for phenotype-related terms
Genes (38): TNFSF4 TNFRSF13B CXCL12 TNFSF11 PRNP HERPUD1 EMC9 TRAF1 TNFRSF10A MCFD2 EDEM3 MIA3 ERLIN2 TNFRSF4 TNFSF13B NOD2 RPS5 PRRC2C PSMB9 FUT1 VDR MX1 TNFRSF13C TNFRSF19 SCAPER NSL1 EMC2 TNFRSF1A TNFRSF11A TNFAIP1 TIPE2 CLN8 EMC8 C1QTNF7 TNFRSF21 C1QTNF12 WFS1 TNFSF8

Column: 12864_2022_8801_MOESM10_ESM.xlsx-immunity-Ortholog_Name_ENTREZ
Genes (1618): SH3GL2 AICDA NAA30 SEMA3C SOAT1 EPS8 RRM2B RPL39 ARHGEF10L FBXL5 EPAS1 GFRA1 EDIL3 CEMIP APP TLR3 HLA-E HRH1 MARCHF8 FAM13C FGB SH3GLB1 IRF8 NMU TLR2 TIAM1 VASH1 HMMR OR10G2 DPP4 ECE1 CDK5RAP1 OR4C45 SLC28A3 HFE FOXP1 LYPD6B GSTO2 MMP25 C9orf72 SCUBE2 SRPK2 OTUD7B PDGFA KCNIP3 BPIFB6 CPS1 NEDD9 LAMC2 TRIM4 IGF1R PTPN13 PEMT SUCNR1 ARHGEF38 VWC2L PRF1 PIP DKK2 LANCL2 LIN28A GRK5 TCERG1L MGAT5 PNOC CD58 BRAP RPS6KA5 CD244 TRIOBP MLST8 AFP RSAD1 ERVW-1 ZFAT ABCC8 HVCN1 TRIM72 PAPPA CDC42 IFNGR1 FCRLB PIAS1 CLEC3A ARPC1B SNED1 CRHBP FBXO3 TAP2 B3GALNT2 TNR CNR1 ARHGDIB ADGRB1 MYO10 FSTL1 PSMB9 ST6GALNAC5 PLCB1 CD226 PRAMEF11 FGF21 ADAM32 TOX2 GPR183 TMEFF2 TNFRSF21 BBC3 FBXO9 TNFRSF13C ZBTB46 GALNT5 SMYD2 ADAM17 EVA1C SKAP2 PSMD11 CMIP PTPRC PBK NCOR2 TAGAP SERPINA6 NCF2 RPS5 SH3GL3 MYL11 RNF34 PIGF CDKN2A NCAPH2 NRXN3 PLPP3 KCNG1 PRAMEF1 EEF2K MANBA IL34 IFT54 STAT5A DEFB110 OR6N2 CASP4 ABCF1 ANO10 ABCC12 FAM3D SPDYE6 PGLYRP3 TERF2IP ADAMTS5 CRHR2 MCM10 RGS20 MYCBP2 PLCB4 GSTK1 GRAP NSL1 ARID1B CCL21 ALG14 PDZK1 ABCG8 MCTP2 CLEC1A SGSM2 BPI HP PDGFD BPIFB3 CASP5 CD59 ITPKC ADTRP NGLY1 MEGF9 A2M CMC1 TRIB2 FCGR2B ISM1 BRD3 PAG1 GBGT1 SNX9 UCHL1 ARHGAP24 NANS PNPLA3 SERPINF1 LBP ITGA4 GPR180 ORAI3 GNB5 RGS21 TRIML1 PRKAA2 IFNA14 RIC1 TPTEP2-CSNK1E GPR35 TSHB CLPB USP10 TRPM1 VDR ARHGAP12 CCBE1 TRIM13 DAB2 DLC1 RGS6 RXRA TNKS2 SERPINE2 FLOT2 FCGR1A NRG4 WNT3 MSH5 WWC1 NCAM1 RGSL1 LAT2 COL17A1 KLRC4-KLRK1 UNC45B ITGAE VAPB GPRC5D PPARGC1A ARHGEF33 LTB4R FLT1 TP53RK CD300A SEC61A1 DELE1 ACKR2 ADGRB3 PRAMEF15 ATRN STYK1 MIA CLEC12B MARCO SCUBE1 HLA-B ITIH4 GBP2 DBNL RASA1 ELF3 PIKFYVE SRGAP2B ADAM33 ZP3 OTOP1 CDH1 XDH F11R VPS13C SLCO1B1 ANKHD1-EIF4EBP3 TMED7-TICAM2 NAALADL1 PECAM1 ELN LTBP1 PRAMEF2 ARHGAP25 FER1L6 RUNX3 TOP2B PLXNC1 BIRC7 FXN CEBPB SPDYC BICC1 GALNT4 HERPUD1 SGSM1 DOC2B SOCS5 PLA1A PTGIR OR52N1 DCST1 IFT20 ATP6V1C2 MGAT4A EPB41L2 RUNX1T1 KARS1 HDAC4 FBXO30 IFNA5 CMTM7 PPARGC1B COL18A1 IFNA7 GJA5 IFNA13 NOS2 DOCK2 HM13 OR10X1 SPAG5 TAFA4 C5AR1 AIMP1 LCN1 CLCA1 SLCO4C1 ALB RHBDF2 GPR39 PRORP TGM3 STUB1 NDFIP2 MRC1 TAP1 ADORA2B BCL11B SERPINB9 SAG NAA35 TAFA5 NTRK3 ECRG4 KCNC2 C1QTNF12 ESRRB ROCK2 NBAS PURG PAK1 BACH2 RBP1 PDGFC BRAF CELSR2 P2RY14 IRF5 FBLN5 FBXL18 PLCH1 PRKD2 ZGPAT SEMA3E PTN IL2RA SREBF2 AKR1E2 NAT2 FBXO10 CFTR GIMAP4 PRKCQ BTNL2 OR10P1 RPTOR HLA-C WNT4 PON1 KDM1B GDNF CC2D2B SLC16A1 NFKBIA LCP1 PIK3R1 RAPGEF3 RUBCN CKM DNAH10 CLEC7A MLH1 SFRP2 MSH2 CRACR2A CD79A LOX IFNA1 POSTN POMZP3 AXL FBXO6 IL9 LEPR CTBP2 OR4F6 PFKFB3 RASGRF2 SRGAP2 KCNF1 MEGF10 GKAP1 NOS3 OR8G3 LILRB4 HEXB GPR12 TNFSF8 SPHKAP ZFPM1 ARHGAP44 CYP19A1 MPRIP NFKB1 RNF125 RAD51C MTHFR MTOR USP6NL CD44 DNAJC5 PDGFRA PLA2G2A SMOC2 MYH9 VCAN USP18 DUSP19 SLC8A1 TNFSF13B TRPC7 RPP40 ESRP1 CD300LD SCNN1B ST3GAL2 C2CD2 TIMP3 SPOCK3 NRP2 KPNA3 VPS26C RCAN1 VAC14 DOK1 TRIM14 CRCP SLC9C2 DSG2 CREB1 LRBA ARHGAP26 E2F3 LRRFIP1 APOC2 ITGAM COL11A1 MUSK TAFA2 FBXL7 IGF1 DEFB105B PRAMEF17 GALNT1 BRCA1 SLC16A4 CYP2J2 YWHAQ PDE3A NOD2 VCAM1 CYP3A5 PMCH TAFA3 GBP6 TNFSF11 ABCA1 SLC6A4 POLR3C KCNK9 SNRNP70 CLIP1 SLC30A7 C4BPA CBFA2T3 SPOCK2 CLEC4E EGF ACTN1 SRGAP2C PIGS ACVRL1 CCR2 STAMBP ARHGEF7 TM4SF1 HSPB8 PARP9 PRKCA RAC2 GPSM2 SLC39A8 KDM2B LONP2 NAGLU ROBO1 HLA-G C9 MINAR1 DNMT3A NEDD8-MDP1 KANSL1L GPATCH2L CNOT8 GCNT4 SYCP2L GRM5 MEP1B RHOBTB1 GAP43 PLSCR1 CD2BP2 RINT1 RHOH PROM1 KCNS2 TVP23C OR7C2 PCSK6 FBXO28 FOXO1 CAMKMT DLG1 PLA2G4A HHLA2 SLC12A5 CDK5RAP3 GALNTL5 TLK1 TSHZ3 REN GFRA2 ADGRL3 GLO1 MKI67 TRPM8 IL33R ARG1 PTGER2 MYBPC3 BCL2L12 RICTOR CCL11 TNFRSF10A MIA3 NSF PRKCE STING1 MEGF11 NAMPT ARHGEF3 C2CD3 BDH2 CC2D2A SUSD4 CHRNA4 GAN DIAPH1 DYSF PTPRO SIRPB1 MAMSTR SCARB1 DMRTC2 KLRC2 PLA2R1 PRAMEF5 RNF144B FTL ALPI F2RL2 GARIN1A SLC35F3 TRIM33 EPCAM NODAL PER2 ASTN1 UBE2E2 IRAK4 EFEMP1 CD38 SKOR1 OPRL1 SERPINA3 DNAJC3 SACK1F PRAMEF4 PRAMEF33 VTN LNPEP POLR3A BRCA2 C5 DUSP4 RPP38 NEIL2 TRPM4 NEK7 CLEC19A CORT HECW1 CD86 GJC3 DEFB127 ST8SIA4 ANGPTL2 CPM CEBPA GRK1 TIE1 CTRC ERBB4 NPR3 MEF2A DNAJC6 CENPS F10 CD81 ANKH C8B IQCJ-SCHIP1 NUFIP1 RAB23 ALOX15 PTPRJ IL22RA2 MX1 CNOT9 NRP1 DHX33 FGFR1OP2 ADAM15 LIMK1 FAH CDC42SE2 GNAL CTBP1 IFNAR2 TSPO FER GIMAP8 SPDYE2 CDH11 GPR17 CSPG4 ASAH1 PODXL CDH5 BMP2K RAE1 MAPK3 ADGRF5 FCMR CD276 TRAF1 MEF2C CABLES1 SLC46A2 ECI2 ADGRE2 TEC LTA4H SETDB2 MMP3 POLR3H NTF4 FBXO36 POP1 CARD11 FBH1 MARVELD2 BIRC3 OR13C8 ADRA1B SLC8A3 UBE2C FBXW11 KCNQ1 KLRG1 LYVE1 ANKHD1 CACNA1S CTSH HTR2A CLEC4D FBXO32 EIF4E2 CDR2 RB1 DPYSL3 DNER PML ANKRD55 VTCN1 TEK APOE RRBP1 UBE2J2 PSTPIP1 NFIA LIN7C IFNA4 OR13C9 PSMD1 BRINP3 ZNF683 NKPD1 FZD5 MR1 WWC2 MAFF FOXN1 SMAD3 ARHGAP15 SIN3A COL1A1 SMAD6 AHR LNX1 NUAK2 KCNN2 RGS17 NCF1 EIF3M GTPBP1 ENPP2 VNN1 F13A1 SMURF1 GALNT11 BST1 TINF2 DDX1 FTO HPGDS ABCF2 C1QTNF7 BIN1 ATXN3 ERLIN2 SLC5A12 WWOX BCL2L15 PRAMEF18 SLC7A10 BLK NUP98 NDST3 MCTP1 TRPC6 SIRPA RAP1A PRKCD HS6ST3 PAWR XPNPEP3 GIMAP6 SEMA7A VWC2 PMAIP1 NSMAF ABCB11 NAT10 FBXO15 PLCL2 WWTR1 PIBF1 TNK2 AGGF1 TBX18 NMI DMRT1 EP300 NAV3 LTB4R2 HLA-F RAPGEF4 GCH1 RAB37 ARHGAP18 GSN SWAP70 BATF2 ZNF438 CYRIB LY75 FBXO38 ZC3H12D PKD1 TRIM43B PRKDC MGMT SP2 MRC2 CFI RAD51B BPIFB2 GPR137B SEMA3A RHPN2 CLDN4 TCF12 BLNK SOST DEK PCDH1 CD8B MDFIC ADK APOD GUCY1B1 RNF135 SLIT2 NRG1 ERG JAM3 PCDHAC2 CSNK1E ITGAL NFE2L2 TBX5 YY1 ST7 PAK5 CFLAR PDGFRB FYB2 PTPN14 PTGIS OR13C5 PDHX TG TLR6 ENTPD1 PRAMEF20 FBXO39 GPR45 MERTK SPARCL1 POMC MOG RGS19 RNF213 CBS IFNA16 ADARB1 KSR2 RGS9 NR3C1 GCAT DICER1 KAT2B MLH3 GNA12 PUS10 MAP2K4 SPINK13 POLR2F UAP1 PRNP GALNT10 FBXO31 INPP4A SP110 NFX1 EGLN3 CDK1 GALNT13 ROR2 SMARCD1 IFNA2 FBXL17 NR1H4 S100A12 DOCK8 CDK5RAP2 CPXM2 TIMD4 MBP SLAMF7 CD8B2 OR13C3 DAPK1 VIPR2 PYDC2 ADGRG1 RXRG IL16 SARAF CD14 TNNT2 RYK ZC3HAV1 RGS18 PAFAH1B1 ZFPM2 FAM114A1 HSPBAP1 RUNX1 IFNA10 CLDN10 HSPA6 STEAP4 PTP4A3 SLC25A37 CENPP PPP2R3C FBXL16 GAREM1 ATP7B GAB1 PPP6C DDR2 COL4A2 CD180 TIPE2 S100A4 MYBL2 PACSIN2 GNE DPP10 HOXD13 GTSE1 CCDC88B PADI4 ATP8B1 FTCDNL1 EPS8L3 TGM2 FTH1 COLEC12 GNL1 SGSM3 PINK1 ALDOC ARHGEF28 GPR156 CD93 YAF2 GFAP CDC42EP2 CPT1A PRAMEF13 UTRN GAD2 RNASEH2C ACVR1 ATP1A1 TXN KLRC3 PIK3CD CATSPERT RASGRP1 RIPOR2 ATG2B ACO1 PAX5 ZDHHC11 ARL15 LRRC32 FANCA IL15RA DEFB112 TRIO TTC4 CD36 GALNT17 HLCS APOL1 GPHRA NEDD8 BHMT RELB GPR4 OR8G1 LRRC8C KCNMA1 TGFBR2 ATP11A PSMB8 KLF7 MMP8 TNFAIP1 INPP5D LGR6 CENPF CNGB3 IFNW1 ARSG TSHR SNCA RGS10 ST14 MSR1 IFNLR1 EXTL3 SERINC3 TGFB3 SCIMP IFNAR1 UBB MAL2 P2RX4 SLC9A4 KSR1 SPOCK1 BCR TBK1 MALT1 EIF2A SRCIN1 ADORA1 POT1 GGPS1 TRPC4 MRTFA ESR2 ZFP36L1 PLA2G6 ARHGAP42 RPH3AL DEFB107B ALPK2 TSPAN18 MGAT3 ARHGAP28 GLIPR1L2 CTSL TNFRSF4 IRF2 CDK8 NPPA ESR1 ADAMTS14 ATP2A2 SC5D ST6GALNAC6 KLRD1 DROSHA MYH10 BRIP1 TCAF1 FGFR1 SNAI1 REM2 ADRB1 DDC KCNN3 FAM167A DBT CNNM2 APOH RELN NAA20 EVL FGGY RGS7 NECTIN2 ITGA3 ABHD12 LYAR NTSR1 CD83 KAT5 PLEKHM3 MTURN CXCL12 ALOX5 SPI1 FBLN1 HSPA14 PRAMEF8 MLX TMTC3 TNFRSF1A SPP1 CHRNA7 CD53 FCGR2A HSPA5 PRAMEF10 ADAD1 TNFSF4 PRAMEF14 CHRFAM7A SUDS3 USP4 NDUFC2 UBE2G2 TLR4 RANBP9 CADM1 ADGRA3 ENDOU DCLRE1C PRAMEF25 ADAMTS13 POLR3B LIFR GALNTL6 LYPD1 KLRB1 TGFB2 CASP3 KIF21B LYN DENND1B TRPM2 HYDIN BLMH OLR1 PLA2G5 NAPEPLD CACNB2 OPRM1 HLA-A AKAP12 P2RY12 IL24 IDH1 COL5A1 MLXIPL OLFML3 NRROS WRNIP1 UBR5 ITGB6 ENPP3 CARD14 PLAU ARRB1 LGALS1 DSP PRAMEF9 SCN4A BMP4 ABCC9 LOXL2 ARHGAP8 WIPF3 SPIC ST8SIA6 SELENOK RGS8 KLKB1 TCAF2 HDAC9 ANXA5 NDST4 PROKR1 MLKL PLCL1 CADM3 KLRK1 CASP8 NNMT SERPINB10 MTBP PIEZO1 CYP4X1 TNFRSF11A CASP6 EGFLAM NFATC1 DNAJC9 PRAMEF27 KAT6B SIGLEC1 ICOSLG SEMA4D BRAT1 NR1H3 UBE2QL1 RHOJ NOS1 IFNA21 SEC11C VASP POLR3K OR13C2 KLRC1 P2RX7 GPR179 UNC5C IL21 MTHFD2 HMGCR GNAT1 HAAO BCL2L11 LGR4 CDC42BPG CHFR ENPP1 NOTCH2 COL2A1 PTPRM DDX60 LRRK2 SAR1B SFTPB USP15 NANOG GPRC5A FAP TNFRSF13B CMKLR2 OLIG3 EDN1 MCOLN2 P4HA1 GIMD1 SSC4D GLCE VSIR SORBS2 CACNA1C CPED1 SPINK5 FCAMR B4GALT1 CST7 SFTPA1 MFHAS1 SLC30A8 DEPTOR ADAM12 PRMT1 SKAP1 TSC1 IFNA6 NPPC DAB2IP FZD4 CIMAP1B MPZL3 PRAMEF19 FBXO22 HTT HERC5 SOBP FMO1 SLC1A1 TRPM3 TIAM2 SRMS TMPRSS6 SPHK2 PRKN SERINC5 ALDH1L1 RAD51AP1 NOX4 TFEB NR5A2 ADGRD1 FLNC FCGR2C NDFIP1 CORO1A CHI3L1 RNASEH2B ROBO2 MAP1LC3B KLRC4 NAA16 ATG16L1 OR52N2 SLC22A1 DEFB107A TOX IGSF21 PRAMEF7 RFC3 ARHGAP27 CSF2RB KCNK3 MAP3K7 GPBP1L1 PRAMEF26 TEAD4 BABAM2 NQO2 AGTR1 POLR1G PRAMEF12 HAVCR2 ALS2 TRPC3 TRIM31 GRAP2 PTK6 FADS1 FBXL13 SVEP1 FANCM ZMIZ1 ADGRG6 SOX18 EBF1 RORA TSPAN2 PIGP SLC4A4 ST6GALNAC3 GRAPL ARHGAP10 F7 NECTIN1 UBE2D4 TREML2 SLAMF1 SKI NR4A2 AURKA OR4C13 MAG ABCC3 SPPL2C DCLK1 ABCC4 PARP14 SCO2 TMCO1 TTLL12 HAMP POP4 IL19 FRMD4B CWH43 NCR2 PLCG2 VWF GPHRB CNOT6L NR4A1 YTHDF1 SPAG9 CD300LG PIGX CAT TRIM43 CERK THEMIS F2R LPCAT3 JAK1 FNDC4 COP1 GAB2 RGS5 OR4C46 PTPRD CLEC4F HABP2 CASP12 PPBP ARHGAP21 B3GNT7 CRADD PIEZO2 TET1 CMTM8 KCNC1 PADI2 PCSK9 CCL24 NELFCD CELSR1 TRPA1 PTAFR BMPER NAT8 REG1B NDRG1 PRDX6 CRISP2 GNPNAT1 GAREM2 FERMT1 TGIF1 MSMB CNOT4 DHX15 CYFIP2 CNNM1 CACYBP ADA2 ST8SIA1 FN1 FBXO46 FDFT1 TRIM23 SMOC1 APOB ALK SMAD4 RHOQ ABCG2 MGST2 PPP2R2B ASIC3 NATD1 CTNND2 GNAQ GNPTAB GTF2H2C ALCAM TNFRSF19 MMP9 IQCM RHOG IL6R IFNA17 MYLK ARHGAP22 SND1 ANK3 PPP1R13L VEGFC SCAP PDIA5 CYRIA ADGRF3 ADGRV1 AXIN1 ANGPT2 RALB USF2 EVI5 PLEKHH2 TTC7A NIFK IFNA8 IGF2R ABCA3 PAK2 GALNT7 PCED1B PTPN22 LIMS2 CNOT10 SCAPER TNNC2 TSPEAR EXOC2 GALNT14 MFN2 FUCA1 VPS33B GCFC2 GFI1B PTPRG GPR158 SLC26A3 ALPK1 RHOBTB3 TREM2 GPR68 BMP8B DPY19L3 EFCAB11 B3GNT2 SCHIP1 GNA14 CTSS KRT18 ELAVL2 FLI1 BMP7 ARHGEF37 PPM1D FBXO25 ARHGEF1 ESCO2 PTPN1 GATA4 NECAB1 RBP2 WDR90 DEFB105A HRH4 MAP2K1 CPA6 PRAMEF6 ADGRD2 UNC5B RHOT1 GRK4 BNIP3L ALPL SDCCAG8 MARK4 GALNT16 LONRF2 CTF1 DOCK4 IRF4 ABCC2 EFNB2 DNAJC7 CYP7A1 GNAI1 TACR1 TFRC FLII AEBP1 MAGI2 GFRA4 UCHL3 TXK NAT1 RFC2 RHD LPIN2 ADGRF1 GNAS RPRM GALNT9 RIPK1 SYT16 RELL2 SLC5A3 STAB1 MLIP METTL13 TPMT RBPJ TAFA1 JAK2 MTUS1 LY75-CD302 TNKS XRCC5 IGFBP1 ITGB2 TNC OPTN RABGEF1 ABCB1 PHACTR1 POMP SERPINA12 CRISP3 RNF31 CASZ1 RELL1 UNC13C PPARA NOX5 EZR YWHAG GIMAP1 SLC1A3 IKZF1 CENPS-CORT FGF1 C4BPB NARS2 NMT2 PARPBP RNF166 ETS1 CPXM1 GNG2 MME MMP7 ARHGAP23 ARHGAP19 NR3C2 MCM3 CAMK1D GNA13 SDC1 RPP21 CERT1 RAI14 USP6 INHBA ANGPTL7 ADAMTS12 FGG CD2 STAT3 MUC1 FADS2 PTPRF FANCC IRF9 GNLY SRGAP1 AIRE CD300LF ATG7 PDE4B IRAG2 MFAP5 SGK1 GJD4 UBE2NL PPP1R1B PACS1 MYB GRM1 CDKAL1 TRIM46 HTRA1

Column: 12864_2022_8801_MOESM10_ESM.xlsx-immunity-Ortholog_Name_ENSG
Genes (1613): SKAP2 SLC6A4 SERPINF1 LNPEP JAM3 AKR1E2 DUSP19 CD81 OR52N1 PRAMEF18 TNFRSF13B CEBPB TRIM13 TIPE2 CYP7A1 FBXO9 NEDD8-MDP1 LOXL2 UBB ARG1 SLCO4C1 NR4A1 CASP8 NDRG1 KLRB1 PRDX6 ANKH BST1 NPPC CHRNA7 FBXL5 ARHGDIB CHRFAM7A GPR17 TM4SF1 SLC46A2 CDC42BPG CHI3L1 GNAS IFT54 CRHR2 SLC1A1 SEC11C CASP6 ACKR2 GPSM2 RPH3AL ADGRG1 COL11A1 NOS2 KLRC3 ABCB11 SLC22A1 SMOC1 B3GALNT2 PTAFR ZFPM2 SRPK2 F13A1 OLR1 MARVELD2 RIPOR2 RGS19 DPP10 FTH1 DNAJC9 FN1 COP1 VIPR2 DIAPH1 HDAC9 YY1 GLCE LIN7C ITGB6 ADGRB3 IFNA16 SLC4A4 TNFSF11 ITGAL VTN CDK1 RHBDF2 DEPTOR REN RPTOR DSG2 NSMAF HLA-C GNPTAB KLRC2 SLC9C2 PCED1B FBLN5 TLR4 P2RX4 SLC9A4 FBXO36 TBX18 SH3GL3 COL4A2 PURG BABAM2 C5 SCAPER FBXL7 FCGR1A NR5A2 GRAP TRIOBP TRIM14 MARCO PRKAA2 CCL11 CC2D2B AGGF1 PRAMEF4 PPARA BLMH SMAD3 NFKBIA NIFK GALNTL5 RELL2 PLA2G6 AEBP1 ANK3 SPHK2 BPIFB3 UBE2D4 NAALADL1 LRRC32 BCR IFNGR1 ERLIN2 IRF8 POT1 ENDOU CENPF CNGB3 NQO2 ARHGEF7 UBE2QL1 RAI14 EPAS1 PTPRO KCNIP3 CRACR2A MEF2C SPDYE6 TPMT MSH2 ST6GALNAC6 BATF2 PTPN1 TLR6 PARPBP ST7 DELE1 KCNMA1 CMKLR2 B3GNT2 CTRC SPOCK1 ADAD1 SIGLEC1 PTPRM CLEC4D CD8B2 BRD3 C9 CYP2J2 PPP1R1B OR10X1 DSP TNFRSF21 PCSK6 CRISP2 GLIPR1L2 IL2RA RNF144B VDR GPHRA ADGRL3 ADAM33 PAPPA RAD51AP1 IL6R PIGF CASP4 MTHFD2 RB1 EVI5 DDX60 BHMT ROBO1 FLII PDGFC VPS26C GPHRB RAB37 NR3C1 BRCA1 FGGY SUDS3 ARHGAP21 BNIP3L TRIB2 CMTM8 SLC5A12 CDK5RAP3 PADI4 CNR1 SRCIN1 NFE2L2 MYBPC3 SKOR1 MAP3K7 RGS9 KRT18 MYB FSTL1 NAT1 DBNL ADGRF3 LCP1 PRAMEF20 ARL15 SNX9 GAREM2 HERPUD1 CACNA1S ABCC9 DAB2 FBXO3 CTBP2 PTP4A3 AURKA PLCG2 SEC61A1 IL33R BRINP3 NOS1 SUSD4 RHOT1 SOCS5 VTCN1 MFAP5 PRAMEF7 TNFRSF10A ARHGAP24 RAD51B EGF LIMK1 MYL11 MANBA SNCA LRBA SOST MYBL2 RAE1 PTPRD ECE1 TRIM31 NNMT SP110 BRAT1 SPI1 GPR12 PDGFRA SMYD2 AICDA PTN GAN ST6GALNAC5 AHR PAK2 MSR1 P4HA1 NANS MLST8 TSHB PLPP3 ADAMTS12 SELENOK CORO1A HOXD13 BRAF UBE2C POSTN CMC1 C4BPA ARHGAP25 ELAVL2 USP10 SEMA4D ARHGAP42 PACSIN2 TRPM3 IKZF1 NR4A2 YWHAQ SPIC NDST4 PRF1 SRGAP2C CPM RNF125 SSC4D HMMR DOCK2 FBXL18 RAPGEF4 GNAT1 VAC14 GIMAP4 ABCC8 GPBP1L1 SMOC2 ALOX15 ARHGEF3 MLH1 HTT ST6GALNAC3 TRPA1 CCR2 BDH2 EFEMP1 AKAP12 CNOT9 MAP1LC3B ARHGEF1 SCUBE2 CNNM2 GJD4 MFHAS1 MAG EPS8 GAB1 RGS17 MERTK MIA3 ENPP1 PIGP GRK1 PRAMEF11 ESR2 APOB IL9 ADAMTS5 AFP CACNB2 VWC2L FLNC KAT2B UNC5B AGTR1 YWHAG IFNA2 BIRC7 PRAMEF27 CCL24 BMP7 GNPNAT1 IRAK4 NAA16 CLIP1 EDIL3 DEFB110 ANGPTL2 CSF2RB ESR1 CD86 TRIM23 RORA FAM167A ARHGAP22 LTA4H GPR68 PLA1A CEMIP GIMD1 LIMS2 CYFIP2 NFX1 NEK7 IFNA10 MAGI2 ITGA4 GSTK1 CLCA1 GJA5 GUCY1B1 CRHBP KLRC1 CATSPERT C8B ASAH1 NEDD8 TRPC7 TIMD4 EEF2K PLCB1 EGLN3 ADGRF1 APOL1 CYP4X1 LRRK2 VPS33B NOX4 MCTP1 TGM2 RASA1 TNKS FAH PSMD1 FNDC4 TNFSF13B TSPEAR ARHGEF33 TIE1 UCHL1 NR1H4 DEFB127 ISM1 CPS1 HYDIN OR13C2 PACS1 NTF4 CMIP RBP2 CADM3 TRAF1 POLR3K GPR158 SGSM1 IFNA6 IGF2R IFT20 GJC3 PIEZO2 VCAN PRAMEF10 IFNA5 EPCAM GFRA1 RCAN1 FCRLB CDKAL1 GALNT13 RABGEF1 ALG14 SWAP70 ARHGAP27 SERPINA3 GALNT9 ALPL TNK2 PHACTR1 KANSL1L MDFIC ETS1 DCLRE1C TERF2IP ST8SIA6 TRIM33 GNAI1 CD300A NMU EPB41L2 RPS5 MLXIPL CD300LD CFI PPARGC1B ZMIZ1 ANGPT2 GALNT16 ANKHD1-EIF4EBP3 HMGCR PTGIS AXIN1 TREML2 DICER1 POMC ERVW-1 BRIP1 P2RY12 CD93 MMP8 PTPRF GNAL IDH1 SACK1F FGFR1 ROR2 CD180 TAFA3 PIAS1 STUB1 TSHZ3 BBC3 CAT MAFF XRCC5 MTBP ABCG2 CLEC1A CTNND2 FBXO6 HLA-B INHBA KAT5 NPR3 GFRA4 ADGRV1 TLK1 CD38 ENPP3 WNT4 ADAMTS13 FCGR2A SNRNP70 CD58 RHOG ATP1A1 SAG RAB23 TIAM1 PRKCD RGS5 CREB1 POLR1G MCM10 STAB1 KDM2B PLCH1 ADGRB1 BCL2L15 SP2 TCAF1 GRAP2 MUSK DLG1 FGF1 NELFCD SMAD6 NCR2 TNFAIP1 DNAJC3 DOCK4 SNED1 RGS8 GIMAP1 RIPK1 SOBP ST8SIA4 SPOCK3 RAC2 VASH1 ADGRG6 GSN FCAMR GNL1 TRIM72 CASP3 APOD DDC ARPC1B GPR4 F7 SCNN1B GDNF GGPS1 C4BPB CIMAP1B PPP2R3C MR1 TGFB3 SPDYC SLAMF7 HSPBAP1 CD53 HSPA5 NDFIP2 ZP3 GALNT4 NFIA PKD1 UNC13C FGB TREM2 LANCL2 PNOC SKAP1 MEGF11 TCERG1L MAMSTR SPAG5 PPBP HP DCLK1 SFRP2 JAK1 CCL21 CNOT8 PLCL2 GRAPL SCAP MCOLN2 RNF31 IFNLR1 BPIFB2 CARD14 ATP2A2 AIRE LIFR C1QTNF7 INPP5D PON1 PDHX ADARB1 FBXO22 RHOJ SORBS2 STAT5A DEFB112 DAPK1 FGFR1OP2 FGF21 COL2A1 BMP2K NOD2 FYB2 C2CD2 FZD4 PRKCQ PECAM1 SPINK13 UBE2G2 PCSK9 PAK5 ZNF438 PRAMEF8 CLDN4 SIRPB1 DLC1 USP18 PAK1 CXCL12 NCF2 UBE2NL GTF2H2C SEMA7A OR13C8 EIF2A RUNX1 BRCA2 FUCA1 PIEZO1 GKAP1 GRM1 RHOH TNFRSF1A DMRT1 CLEC12B FANCC NBAS LY75-CD302 FBXO38 ANKRD55 RASGRP1 SVEP1 SRMS UCHL3 FRMD4B OTUD7B RAP1A ABCC2 KCNF1 MYH10 CD59 PPP6C GALNTL6 B3GNT7 GATA4 EFNB2 CD300LF LPCAT3 S100A4 PDGFD SPPL2C MRTFA IFNA14 GALNT17 PRKD2 GIMAP8 CHRNA4 FOXN1 CMTM7 ARHGAP12 ITGAE ALK MLIP FAP CCBE1 CD83 CTSL APOC2 HSPB8 BMPER ABCA3 IL15RA ORAI3 OR4F6 PNPLA3 GNB5 SOAT1 ZC3HAV1 TOX TAFA1 PCDHAC2 MPRIP IL22RA2 SERINC3 LILRB4 SND1 CD44 PRAMEF15 LGALS1 UBE2J2 OR13C3 SPARCL1 USP15 OR8G1 MAP2K4 TVP23C NRP2 ESCO2 GPR156 PTPN22 GBP6 SLC8A1 SLC35F3 USP4 SPINK5 CSPG4 POP1 IRF9 ASTN1 KLF7 LYPD6B CD276 POLR3B PUS10 FBH1 GNA14 GFRA2 ALB CLEC19A RHPN2 PSMB9 HFE NSF RNASEH2C CDC42 ADAM17 GPR183 BLNK RFC3 FOXP1 ANO10 MTOR SYT16 ARSG A2M RGS7 BIN1 GCAT PCDH1 SEMA3C FADS1 DUSP4 RGS21 EIF3M MX1 BPI TTLL12 ECRG4 MLX UNC45B SRGAP2 MMP7 ITGB2 HEXB TBX5 RNF135 TIAM2 POLR3A CLEC7A FANCA SREBF2 CBFA2T3 NARS2 TXN KCNN2 PLAU ACVR1 SMAD4 ATP7B TOP2B FBXO15 ADA2 JAK2 TPTEP2-CSNK1E CDC42EP2 POLR3H ARID1B IL24 CYP3A5 RBP1 CDC42SE2 FBXO25 ITGA3 HTRA1 CNOT4 C9orf72 ARHGEF28 GLO1 NCAM1 PADI2 MKI67 PIP NUFIP1 GBGT1 RNF34 CACNA1C AIMP1 GPATCH2L MAP2K1 ARHGAP10 LYPD1 NANOG HM13 KAT6B NAA30 OR4C45 GIMAP6 TET1 ARHGAP18 CENPS-CORT BMP8B CD36 CD300LG IFNA8 TMEFF2 TAFA5 NECTIN1 ICOSLG PIKFYVE PBK DNMT3A TMED7-TICAM2 ARHGAP44 FTL TRPM2 GCNT4 VWF SEMA3E KCNK9 RPP38 SAR1B MGMT GPR39 RPS6KA5 RYK CLEC3A NCF1 ACTN1 PSMD11 RPP21 FLI1 TRPC6 LTB4R2 ARHGAP19 CSNK1E LPIN2 IFNW1 TAP2 PRKDC KLKB1 HHLA2 F10 OR52N2 COL18A1 ITIH4 NFKB1 ERBB4 ERG MEF2A KLRK1 SPAG9 TRIM4 CEBPA SLCO1B1 PINK1 PTPN14 LOX GAD2 TRPM1 ADTRP CD79A RXRA OR6N2 PLXNC1 MAL2 SKI CFTR GAB2 PRKCA ABCC3 GTSE1 PIK3R1 TG YTHDF1 APP TNKS2 MGAT4A STAT3 TEC USP6 ECI2 NEDD9 ABCF2 IFNA13 ATP6V1C2 HAMP RHOQ FBXO30 IL34 MLH3 ADAM15 LYAR TBK1 ACO1 S100A12 KLRG1 MIA RBPJ FANCM ABCF1 HAVCR2 FER CLDN10 TMTC3 SPDYE2 PDE4B KLRC4 NAT8 MME STAMBP DNAJC5 ABHD12 TRIO TSPO ADGRD1 RUNX3 RINT1 NECAB1 NKPD1 CHFR ABCG8 ADGRA3 DPP4 SIN3A ST3GAL2 PPM1D APOH ENTPD1 GFI1B RUNX1T1 LONRF2 UBR5 SLAMF1 FCMR MYLK CAMK1D SIRPA SGSM2 OR7C2 HRH1 FXN DEFB105B PDZK1 OR4C13 SGSM3 PYDC2 GAREM1 SPP1 LRRC8C PLA2G4A LAT2 HAAO DAB2IP ATP8B1 BMP4 P2RX7 ADGRD2 CLPB IFNA17 NODAL ADK GALNT11 ALCAM TAFA4 RSAD1 MSMB ADORA2B DBT HLA-E DPY19L3 PRAMEF17 IGSF21 PPP2R2B MLKL IFNAR1 GALNT7 KSR1 EVL NDFIP1 MEGF9 MEP1B POLR2F PSMB8 SARAF PAX5 MPZL3 NAA20 OR13C5 ST14 MFN2 CD2BP2 NRG1 FBXO46 CNOT10 FTCDNL1 LONP2 NMI CTSH UTRN NRP1 PPP1R13L FBLN1 CDR2 NPPA ADAM32 GRK4 C2CD3 MBP SEMA3A EPS8L3 FBXO31 CPA6 FBXW11 RNF166 MTUS1 BPIFB6 ITPKC F2RL2 TRPC4 CTF1 RGS20 SOX18 HLCS SLC16A4 NRG4 EBF1 TNFRSF11A VAPB PLA2G5 ACVRL1 TMCO1 ZFP36L1 ARRB1 SLC7A10 RPL39 CDK5RAP1 RPRM SLC25A37 RALB ABCB1 STYK1 PDE3A CTBP1 PRNP GALNT10 ARHGEF37 MRC1 TRPM4 PAG1 NAMPT GAP43 ATG2B MGAT5 B4GALT1 CNOT6L EIF4E2 TGFBR2 TGFB2 HPGDS PLCL1 EVA1C CD8B WWTR1 PLSCR1 CYRIB HABP2 PDIA5 OTOP1 BCL2L11 TAGAP FBXO28 CENPP NOS3 ATG7 LNX1 STING1 HSPA6 CBS DROSHA THEMIS ANGPTL7 OLFML3 RICTOR ESRRB MUC1 SDC1 SCHIP1 PER2 NR3C2 RGS6 TCF12 ARHGEF10L PROKR1 NAA35 MGAT3 RIC1 MARK4 USP6NL SFTPB ZC3H12D AXL GPR35 PML PLA2G2A TGM3 SLC5A3 CLEC4F EP300 CARD11 F2R TLR2 ESRP1 KCNG1 IQCJ-SCHIP1 RHD POLR3C PAWR WWC2 EFCAB11 CPT1A MTHFR GRM5 SLIT2 KSR2 REG1B SH3GLB1 ADRB1 SC5D MRC2 TEAD4 SYCP2L PRMT1 CERK F11R SLC28A3 CLEC4E SUCNR1 DMRTC2 GPR180 IRF2 WWC1 DHX15 IFNA7 DENND1B PRKN SERPINA12 POMZP3 IGF1R LAMC2 CD14 ANXA5 CDH11 SLC16A1 RELN CELSR2 PRKCE BIRC3 CDKN2A SCARB1 PTPRC TACR1 DYSF VSIR ARHGAP28 MCM3 MOG RGSL1 CDH1 DNAH10 TGIF1 SLC8A3 TXK ATG16L1 GSTO2 COL1A1 RELL1 NDUFC2 MARCHF8 CAMKMT DHX33 SMARCD1 ASIC3 FBXL13 CYP19A1 DNER KCNN3 IGF1 CABLES1 FBXO10 VCAM1 TAP1 IRF5 RGS18 IFNA21 NR1H3 TRIM43B IRAG2 PRAMEF26 EXTL3 PMCH PLA2R1 NEIL2 HRH4 PRAMEF1 NCAPH2 ITGAM BICC1 NUP98 SGK1 DCST1 KCNK3 ST8SIA1 RRBP1 SRGAP1 TNNT2 RNF213 ELF3 FBXL16 USF2 WNT3 CASZ1 CPED1 NSL1 DDR2 NMT2 TP53RK ADGRF5 RUBCN IQCM MTURN MMP25 TSPAN18 RASGRF2 CDK8 C5AR1 GNLY WWOX HDAC4 GBP2 PPARGC1A NRROS TNC MYH9 NAV3 PRAMEF14 PLCB4 WRNIP1 OPTN UNC5C DOK1 RXRG SH3GL2 WIPF3 ROCK2 ALDH1L1 SLC26A3 MYO10 FTO TNR TCAF2 PGLYRP3 SERPINE2 KLRD1 BCL11B LRRFIP1 C1QTNF12 HLA-G IL21 GPRC5A HERC5 KCNQ1 BCL2L12 VWC2 NDST3 COLEC12 NRXN3 P2RY14 PEMT PRAMEF12 MINAR1 GNA12 NUAK2 ARHGAP15 CADM1 ZFAT GCFC2 RHOBTB3 TNFSF8 SLC1A3 MGST2 RAPGEF3 FOXO1 UAP1 GTPBP1 TNNC2 LTB4R PRAMEF2 OR8G3 SRGAP2B ATXN3 PTK6 CST7 PARP9 ATRN ALDOC LEPR TRIML1 TNFRSF4 GNAQ LYVE1 FERMT1 TEK CC2D2A FAM114A1 GPR45 PIK3CD TNFRSF19 PLEKHM3 TTC4 TRPC3 ABCC4 EZR KARS1 CRISP3 CD226 CKM FBXL17 COL17A1 FCGR2B CDK5RAP2 PRAMEF33 TNFSF4 RELB RAD51C CRADD ARHGAP26 SNAI1 FMO1 NATD1 GPR179 GRK5 NAT10 MCTP2 FAM13C FZD5 RFC2 SCIMP VEGFC DEFB107B RANBP9 FBXO32 CDH5 SERPINB10 ALOX5 GARIN1A BRAP SPOCK2 ADGRE2 SETDB2 OR10G2 TSPAN2 NAGLU SERINC5 PTGER2 DEFB105A IFNAR2 DDX1 PTPRJ ADAM12 NFATC1 PTPN13 POP4 MAPK3 REM2 PTPRG PODXL LGR6 TOX2 NAPEPLD LBP TIMP3 ATP11A TRIM43 CACYBP PIGX PRAMEF13 PRAMEF25 IL19 KCNC2 PDGFA PDGFRB TRIM46 ZNF683 GPRC5D TTC7A SPHKAP KCNC1 SDCCAG8 VPS13C DNAJC6 RRM2B IFNA4 SCN4A PSTPIP1 CNNM1 HVCN1 PAFAH1B1 FLT1 TRPM8 APOE PRORP HSPA14 CELSR1 PIBF1 IRF4 NECTIN2 CFLAR LY75 OR4C46 NAT2 SERPINB9 PROM1 GALNT1 MYCBP2 PRAMEF19 GNG2 SLC39A8 DEFB107A DKK2 SLC12A5 ZFPM1 CRCP ABCA1 SFTPA1 ALPI GALNT14 TINF2 KPNA3 BLK FER1L6 SLC30A7 GPR137B EXOC2 PFKFB3 INPP4A SERPINA6 HECW1 GCH1 PTGIR FDFT1 EDN1 POMP ENPP2 HS6ST3 TFEB SMURF1 ADRA1B ALPK1 DEK ADORA1 LYN ELN TLR3 GFAP TAFA2 GNA13 HTR2A KIF21B ARHGEF38 SCUBE1 KCNS2 BTNL2 CPXM2 CORT OPRM1 NGLY1 OPRL1 CPXM1 LIN28A TMPRSS6 XPNPEP3 BACH2 KDM1B WDR90 LCN1 COL5A1 MSH5 ZDHHC11 PMAIP1 CYRIA HLA-A METTL13 TSHR OR10P1 MEGF10 TNFRSF13C NTSR1 DOC2B TFRC LTBP1 CWH43 CTSS VNN1 TSC1 PLEKHH2 FLOT2 RHOBTB1 DNAJC7 OR13C9 GALNT5 OLIG3 FAM3D CERT1 IFNA1 MMP9 SCO2 RPP40 NOTCH2 ZGPAT DPYSL3 NTRK3 FBXO39 DOCK8 CD244 CCDC88B HLA-F YAF2 ADAMTS14 FADS2 PRAMEF5 IL16 PRAMEF6 ANKHD1 ARHGAP8 ABCC12 GNE IGFBP1 CD2 SLC30A8 MMP3 CASP5 PRAMEF9 ALS2 ZBTB46 ARHGAP23 CENPS RGS10 FGG ALPK2 E2F3 VASP XDH ROBO2 PARP14 RNASEH2B EGFLAM STEAP4 MALT1 UBE2E2 LGR4 PIGS

Column: 12864_2022_8801_MOESM10_ESM.xlsx-meat_quality-Ortholog_Name_ENTREZ; 12864_2022_8801_MOESM10_ESM.xlsx-meat_quality-Ortholog_Name_ENSG
Genes (22): MMP9 CACNA2D1 DKK2 ERC2 CAPN3 LEPR MMP8 NAMPT CTBP2 HMGCR APOE PRKAG2 TG CAPN1 SERPINA6 GCFC2 C4BPA ABCB1 GHR TNC PPARGC1B ADSL
